Paper: PMC8744330 (part 3 of 3)
Source: Rummagene, which extracts columns of genes from supplementary tables. Genes are given as human symbols even where the study used another organism, and not in the table's order.

Column: 13024_2021_507_MOESM2_ESM.xlsx-Table_S12-Unnamed_3
Genes (1568): A2M, AAMP, AARS1, AASS, ABCB7, ABCB9, ABCC2, ABCC9, ABI3, ABI3BP, ABTB2, ACADL, ACKR1, ACOT9, ACSM3, ACTN1, ACVR1B, ACVR1C, ADAM22, ADAMTS1, ADAMTS4, ADAMTS9, ADAR, ADCY4, ADGRF3, ADGRF5, ADGRL2, ADH1B, ADM, ADPGK, AFAP1L2, AFF1, AFF2, AGO1, AGTR1, AGTRAP, AK2, AK3, AKAP8, AKR1A1, AKR1B1, ALDH1A3, ALDH3A1, ALDOA, ALKAL2, ALKBH2, ALOX12, ALOX15B, AMMECR1, AMPD3, ANAPC4, ANGPT2, ANGPTL1, ANGPTL2, ANGPTL4, ANKFY1, ANKMY2, ANKRD29, ANKRD65, ANPEP, ANTXR2, ANXA1, ANXA11, ANXA4, ANXA7, AOPEP, AOX1, AP1S1, AP2S1, APBB2, APCDD1, APEX1, APEX2, APH1A, APLP2, APOB, APOC1, APOD, APOE, APOL1, APOL2, APOL3, APOL6, APOLD1, APRT, AQP1, AQP3, ARC, ARF3, ARHGAP10, ARHGAP31, ARHGDIB, ARHGEF15, ARHGEF16, ARHGEF9, ARL4C, ARL6IP4, ARLN, ARMCX1, ARMCX4, ARPC2, ARPC4, ARSG, ASAH1, ASMTL, ASPH, ATF3, ATIC, ATOH8, ATOX1, ATP10D, ATP1A2, ATP5F1D, ATP5MC1, ATP5MF, ATP6V0E2, ATP6V1G2, ATP8B1, ATP8B4, ATXN2, AVPR1A, AXL, B2M, B3GAT3, B4GALT3, B4GALT7, B4GAT1, BAALC, BACE2, BAHD1, BBLN, BBS2, BCL3, BCL6, BCL6B, BCR, BHLHE40, BHMT2, BICC1, BID, BIVM, BLOC1S1, BLOC1S4, BLVRB, BMP2, BMP4, BNC2, BOD1, BOK, BPHL, BRCC3, BRI3, BTF3, BTG1, BTG2, BTNL9, BZW2, C12orf57, C15orf40, C19orf53, C1QTNF1, C1R, C1RL, C1S, C1orf115, C1orf21, C3, C4A, C4B, C5, C6, C6orf47, C7, C8orf33, C9orf85, CABP1, CACNB2, CALCRL, CALD1, CALU, CAMK1D, CAMK1G, CAMK2N1, CAP2, CAPNS1, CARD8, CASP1, CASP4, CAT, CAV1, CAV2, CAVIN2, CC2D2A, CCBE1, CCDC106, CCDC12, CCDC124, CCDC71L, CCDC8, CCL14, CCL2, CCL21, CCN1, CCN5, CCNI, CCNJL, CD151, CD276, CD302, CD36, CD44, CD93, CDC37, CDC42EP1, CDC42EP5, CDCP1, CDH11, CDH3, CDH5, CDK16, CDK2, CDK4, CDK5, CDKN1A, CEBPB, CEBPD, CELF2, CENPV, CEP20, CEP68, CERS5, CES1, CFB, CFD, CFH, CFI, CGREF1, CHCHD10, CHI3L2, CHMP2A, CHMP3, CHMP4A, CHPF2, CHST10, CHST11, CHST7, CHSY1, CIAO2B, CISH, CLCN5, CLDN5, CLEC14A, CLEC1A, CLEC2B, CLIC2, CLN6, CLTB, CMBL, CMYA5, CNN3, CNP, CNR1, CNRIP1, COBLL1, COL15A1, COL4A3, COL4A4, COL6A3, COL8A1, COL8A2, COMMD6, COPG1, COPS6, COPS7A, COPS9, COPZ1, COQ8A, CORO6, COTL1, COX14, COX4I1, COX5B, COX6A1, COX6B1, COX7A1, CPED1, CPM, CPQ, CRCP, CRIP1, CRISPLD2, CROT, CRTAP, CRYM, CSF1, CSF3, CSMD1, CTNNBIP1, CTPS1, CTPS2, CTSK, CTTNBP2, CUEDC2, CUL7, CXorf38, CYB561D1, CYB5R5, CYBRD1, CYP1B1, CYP27B1, CYP4B1, CYP4F11, CYRIA, CYYR1, CZIB, DAB2, DAZAP2, DBP, DCAF8, DCN, DCPS, DCTD, DCTPP1, DDB2, DDIT4, DDR2, DDT, DDX17, DDX39B, DDX5, DELE1, DENND5A, DEPP1, DERA, DHRS12, DIPK2B, DLC1, DLL4, DLST, DMAC1, DMD, DNAJC8, DNER, DNM3, DNMT3B, DOCK4, DOK1, DPH5, DPM3, DPYD, DPYSL2, DROSHA, DSC2, DSE, DST, DSTN, DTX3L, DUSP1, DUSP12, DUSP2, DUSP6, DUSP7, DYNC1I1, DYNLRB1, DYSF, E2F6, ECEL1, ECSCR, EDA2R, EDF1, EDIL3, EDNRB, EEF1A1, EEF1AKMT3, EEF1B2, EEF1G, EEF2, EFEMP1, EGFR, EGLN3, EGR1, EGR2, EHD4, EIF1, EIF1AD, EIF2D, EIF3D, EIF3E, EIF3F, EIF3H, EIF3K, EIF3L, EIF4B, ELAC1, ELAC2, ELK3, ELMO1, ELOVL3, ELOVL6, ELP3, EMCN, EMG1, EMILIN3, EMP1, EMP2, ENHO, ENPEP, ENPP1, ENPP2, ENSA, EOGT, EPC1, EPHB2, EPHB4, EPHX1, EPS8, ERAP2, ERG, ERMAP, ERN1, ERRFI1, ESAM, ESYT2, ETFB, ETFBKMT, ETS1, ETS2, ETV4, EVA1A, EXO5, EXOSC10, EXOSC2, FABP4, FAM107A, FAM111A, FAM120AOS, FAM124A, FAM13C, FAM168B, FAM32A, FAM43A, FAN1, FARSA, FAT4, FAU, FAXDC2, FBL, FBLN5, FBN1, FBN3, FBXO32, FBXW8, FERMT2, FGF12, FGF13, FGF7, FGR, FIBIN, FIS1, FJX1, FKBP15, FKBP5, FKBP9, FLI1, FMNL2, FMO2, FMOD, FN1, FN3K, FN3KRP, FOS, FOSL2, FOXC1, FOXC2, FOXJ2, FOXL1, FOXP1, FPGS, FRMD4B, FRY, FSTL1, FTL, FXYD5, FZD4, G6PC3, GABARAPL1, GADD45A, GADD45B, GARRE1, GAS2, GATB, GATC, GBGT1, GBP1, GBP2, GBP3, GBP4, GCAT, GCSH, GEM, GET3, GFOD1, GGT1, GHR, GID8, GIMAP1, GIMAP4, GIMAP5, GIMAP6, GIMAP7, GIMAP8, GIPC2, GJA4, GJA5, GLA, GLIPR1, GLRX, GNAS, GNB2, GNG11, GNS, GOLM1, GPC3, GPKOW, GPNMB, GPR107, GPR155, GPR157, GPRC5A, GPRIN3, GPT2, GPX1, GPX3, GPX7, GPX8, GRAMD1A, GRB2, GREB1L, GRIK3, GRK5, GSAP, GSE1, GSTO1, GUCY1A1, GUCY1B1, GUK1, HACD4, HADH, HAND2, HARS1, HBEGF, HDHD5, HELB, HELZ2, HERC3, HERPUD1, HES1, HEY1, HFE, HGF, HGSNAT, HID1, HIF3A, HIGD2A, HIPK2, HIVEP2, HLF, HLX, HMBS, HMGN2, HMOX1, HNMT, HNRNPA1, HNRNPA1L2, HNRNPA1L3, HNRNPUL2, HOXD8, HPS6, HR, HRH2, HS6ST2, HSBP1L1, HSD11B1, HSD17B4, HSD17B7, HUNK, HYAL1, HYAL2, ICAM1, ID1, ID2, ID3, IDS, IER3, IFFO2, IFI16, IFI27L2, IFI35, IFIH1, IFITM1, IFITM2, IGBP1, IGF1, IGFBP3, IGFBP4, IGFBP5, IGFBP7, IKBKE, IKBKG, IKZF1, IL1R1, IL32, IL33, IL33R, IL4R, IMMP2L, IMP3, IMPDH2, INPP5B, INSR, INTU, IRAG2, IRAK1, IRAK2, IRAK4, IRF1, IRF2BPL, IRF9, ISCU, ISM2, ISY1, ITGA1, ITGA11, ITGA2, ITGA5, ITGA8, ITGB4, ITLN1, ITM2A, ITPK1, ITPR2, ITPRIP, JADE2, JAG1, JAGN1, JUN, JUNB, KAT2B, KAZN, KCNAB1, KCNB1, KCNIP2, KCNJ8, KCNK15, KCTD10, KCTD2, KCTD20, KCTD21, KCTD5, KDR, KIAA0040, KIAA0753, KIAA1671, KIF13A, KIRREL1, KLF15, KLF6, KLF8, KLF9, KLHDC8B, KLHL26, KLRD1, KNOP1, KRCC1, L1CAM, LAMA2, LAMB1, LAMB3, LAMC1, LAMP1, LAMTOR1, LAMTOR2, LAMTOR4, LARP6, LARS2, LASP1NB, LAYN, LCN10, LCN6, LCP2, LDAF1, LDB2, LDHA, LDLRAD3, LDOC1, LETMD1, LGI3, LGI4, LILRA6, LILRB3, LIMA1, LIMD1, LITAF, LIX1L, LMNA, LOX, LOXL2, LOXL3, LPAR1, LPL, LRCH3, LRIG3, LRRC32, LRRC42, LRRC47, LRRC75B, LRRK2, LSAMP, LSG1, LTA4H, LUM, LXN, LY75, LYSMD1, LYVE1, MAFB, MAFF, MAGEE1, MAGEF1, MAMDC2, MAML1, MANBA, MANEAL, MAP3K8, MAPK14, MAPK3, MAPKAPK5, MAPRE2, MARCHF9, MARCKS, MAST4, MBOAT1, MBTPS1, MCEE, MCF2L, MCL1, MDFIC, MECP2, MED18, MED27, MED29, MEIS2, MET, METRNL, MFAP5, MFSD1, MFSD11, MGLL, MGP, MGST1, MICU1, MID1, MIDEAS, MIDN, MITD1, MITF, MKX, MLEC, MLKL, MLYCD, MMGT1, MMP11, MMP16, MMP19, MMRN2, MOAP1, MOK, MORF4L2, MPP3, MPV17L, MPZL2, MREG, MRPL10, MRPL2, MRPL24, MRPL27, MRPL37, MRPL45, MRPL49, MRPL57, MRPL9, MRPS12, MRPS14, MRPS27, MSN, MSRB3, MT1E, MT1M, MT1X, MT2A, MTAP, MTFMT, MTHFD1, MTHFD2, MTLN, MTMR3, MTUS1, MUSK, MUSTN1, MYC, MYCT1, MYH10, MYLK4, MYOC, MYOCD, MYOF, MYRIP, MZT2A, N4BP1, NAA60, NAAA, NAB2, NACA, NACC2, NAGLU, NAMPT, NCKIPSD, NCOA1, NDN, NDRG1, NDUFA10, NDUFA2, NDUFA6, NDUFA7, NDUFB2, NDUFB7, NDUFB8, NDUFS2, NDUFS3, NDUFS4, NEDD8, NEGR1, NEK9, NEO1, NEXN, NFIB, NFKB2, NFKBIZ, NGEF, NHP2, NIBAN1, NID1, NIPAL2, NIPSNAP1, NIPSNAP3B, NIT2, NLGN4X, NLRC5, NME2, NNMT, NOCT, NOL9, NONO, NOP53, NOTCH3, NOTCH4, NPIPA2, NPIPB12, NPNT, NR2F1, NR3C1, NR4A1, NR4A3, NR5A2, NRDE2, NREP, NRGN, NRP1, NRP2, NSMAF, NSMCE4A, NT5M, NTAN1, NTRK2, NUAK1, NUBP1, NUDT16, NUDT2, NUDT22, NUMB, OAZ1, OGFRL1, OGT, OLFM1, OLFML2A, OLFML2B, OMD, ONECUT2, OPHN1, OS9, OSGEP, OSMR, OST4, OTUB1, OXA1L, OXSR1, P2RX1, P2RY1, PAG1, PALM2AKAP2, PAM, PAPSS2, PARK7, PARL, PARM1, PARP14, PARP2, PARP9, PATZ1, PBDC1, PCDHB10, PCDHB4, PCDHB9, PCGF3, PCNX2, PCYOX1, PDAP1, PDCD2, PDCD4, PDE3A, PDE5A, PDE7B, PDE8B, PDGFA, PDGFB, PDGFD, PDGFRA, PDIA4, PDK4, PDLIM1, PDLIM3, PDPN, PDZD11, PDZRN3, PDZRN4, PECAM1, PEPD, PER1, PES1, PET100, PEX26, PGBD1, PGM5, PHACTR4, PHB1, PHB2, PHLDA3, PHLDB2, PIAS3, PID1, PIGG, PIK3IP1, PIK3R1, PIM1, PIP4K2A, PIP4K2B, PITPNC1, PLA2G2A, PLA2G4A, PLAAT3, PLAAT4, PLAU, PLAUR, PLCD3, PLCL2, PLCXD3, PLGRKT, PLK3, PLN, PLPP3, PLS3, PLSCR1, PLTP, PMP22, PNMA2, POFUT1, POGLUT2, POGLUT3, POGZ, POLE4, POLR1E, POLR2G, POLR2L, POLR3K, POP7, POPDC2, POSTN, PPCDC, PPIA, PPIC, PPP1CA, PPP1R15A, PPP1R18, PPP2R1A, PRDM1, PRDX5, PRELP, PREX2, PRICKLE2, PRKAG1, PRKCA, PRLR, PROK1, PROS1, PRPF19, PRPF6, PRPS2, PRTFDC1, PRUNE2, PSMB1, PSMB3, PSMB4, PSMB5, PSMB8, PSMB9, PTBP1, PTGES2, PTGR1, PTGS1, PTPN14, PTPN6, PTPN9, PTPRB, PTPRK, PTPRO, PUF60, PYGB, PYGL, QDPR, R3HDM4, RAB13, RAB20, RAB27A, RAB29, RAB3A, RAB9A, RAB9B, RABAC1, RACK1, RAI2, RAMP3, RARA, RARRES1, RASA2, RASGEF1B, RASL11A, RAVER2, RBM20, RBM28, RBM3, RBM33, RBM38, RBM39, RBMS1, RBMS2, RBMS3, RBMX, RBMX2, RBP7, RCBTB2, REEP5, REG3G, RELB, RER1, RERGL, RGN, RGPD1, RGS10, RGS14, RGS16, RGS3, RGS7BP, RHEBL1, RHOA, RHOB, RHOC, RHOG, RHOJ, RIN2, RIPK3, RND3, RNF113A, RNF115, RNF121, RNF122, RNF144A, RNF146, RNF150, RNF152, RNF170, RNF217, RNF24, RNF8, RNPC3, RNPEP, ROBO1, ROBO4, ROGDI, ROMO1, RPL10, RPL10A, RPL11, RPL12, RPL13, RPL13A, RPL14, RPL15, RPL17, RPL18, RPL18A, RPL19, RPL21, RPL22, RPL23, RPL23A, RPL24, RPL26, RPL27, RPL27A, RPL28, RPL29, RPL3, RPL30, RPL31, RPL32, RPL34, RPL35, RPL35A, RPL36, RPL36A, RPL37, RPL37A, RPL38, RPL39, RPL4, RPL41, RPL5, RPL6, RPL7, RPL7A, RPL8, RPL9, RPLP0, RPLP1, RPLP2, RPP21, RPS10, RPS11, RPS12, RPS13, RPS14, RPS15, RPS15A, RPS16, RPS17, RPS18, RPS19, RPS2, RPS20, RPS21, RPS23, RPS24, RPS25, RPS26, RPS27, RPS27A, RPS27L, RPS28, RPS29, RPS3, RPS3A, RPS4X, RPS4Y1, RPS5, RPS6, RPS6KA1, RPS7, RPS8, RPS9, RPSA, RPUSD4, RRP9, RRS1, RSL1D1, RWDD1, S100A11, S1PR1, S1PR3, SAMHD1, SART1, SASH1, SATB1, SCAMP5, SCARA5, SCN1B, SCN7A, SCPEP1, SCYL3, SDC2, SDCCAG8, SDHA, SEC31A, SELE, SELENOH, SELENOP, SELPLG, SEMA4B, SEMA6D, SEPTIN11, SEPTIN8, SERF2, SERHL2, SERPINA3, SERPINB1, SERPINB8, SERPINE1, SERPINF2, SERPING1, SERTAD1, SESN2, SF3B5, SFMBT2, SFRP2, SGK1, SH3BGRL2, SH3KBP1, SH3TC1, SHISA4, SHISA6, SHKBP1, SHLD1, SIAH2, SKI, SLC13A5, SLC16A12, SLC18B1, SLC1A1, SLC23A2, SLC25A12, SLC25A13, SLC25A20, SLC25A3, SLC25A6, SLC29A3, SLC2A3, SLC35B3, SLC35E1, SLC35F6, SLC39A14, SLC39A8, SLC40A1, SLC43A3, SLC44A1, SLC45A1, SLC61A1, SLC66A3, SLC6A9, SLC9A7, SLCO2A1, SLFN11, SLFN5, SLIT2, SLITRK4, SMAD7, SMARCD2, SMIM29, SMIM3, SNAI2, SNAP25, SNAPC2, SNAPIN, SNF8, SNN, SNRK, SNRNP25, SNRPD3, SNTA1, SNTB1, SNX1, SNX12, SNX9, SOCS2, SOCS3, SOD1, SOD2, SORBS2, SORL1, SOX12, SOX17, SOX7, SP100, SP110, SPARCL1, SPHK1, SPIN4, SPR, SPRY1, SPRY2, SPRY3, SPRYD4, SPSB1, SQOR, SREBF1, SRGAP2B, SRGN, SRP14, SRPRA, SRPX, SRPX2, SRXN1, SSBP3, ST3GAL1, ST6GAL1, STAC, STAP2, STARD8, STAT3, STEAP2, STEAP4, STK32A, STK38, STOM, STOML2, STON1, STX16, STX7, SUMF2, SUPT3H, SUPT4H1, SUPT7L, SUSD5, SUSD6, SVEP1, SWSAP1, SYTL2, TADA2B, TAF5L, TAGLN2, TAMM41, TAP1, TAP2, TBC1D10A, TBC1D22B, TBC1D25, TBC1D4, TBCB, TBX3, TCEAL1, TCEAL4, TCF4, TCIM, TDG, TEFM, TEK, TENM1, TENT5A, TERF2, TET2, TFCP2, TFEC, TFPI, TGFBI, TGFBR2, TGIF2, TGM2, THBD, THBS1, THBS2, THBS4, THEM4, THEM6, THRAP3, TIAM1, TIE1, TIFA, TIMM10, TIMM8B, TIMP3, TINAGL1, TLCD2, TLDC2, TLR4, TM4SF1, TM4SF18, TMCC3, TMCO6, TMED3, TMEM100, TMEM132C, TMEM158, TMEM176A, TMEM176B, TMEM200A, TMEM218, TMEM223, TMEM256, TMEM258, TMEM37, TMEM47, TMEM54, TMEM65, TMOD1, TMOD3, TMSB4X, TMT1A, TMTC1, TNFAIP2, TNFAIP3, TNFRSF10B, TNFRSF10C, TNFRSF19, TNFRSF1A, TNFRSF1B, TNFSF10, TNFSF14, TNFSF9, TOMM20, TOMM5, TOMM6, TOMM7, TPBG, TPD52L1, TPT1, TRAPPC1, TRAPPC2, TRAPPC6A, TRIM21, TRIM22, TRIM26, TRIM27, TRIM34, TRIM8, TRIM9, TRMT112, TRMT13, TRMT2B, TSC22D3, TSHZ2, TSLIG1, TSPAN2, TSPAN7, TSPYL2, TSR2, TTC13, TUBB, TUBB6, TUBG2, TUBGCP2, TWF2, TWNK, TXN, TXNDC17, TXNDC5, TXNIP, TXNRD1, UACA, UBA1, UBALD2, UBE2D4, UBE2L6, UBE2QL1, UBE3D, UBE4B, UBL5, UBTF, UGDH, UQCC4, UQCR11, UQCRQ, USE1, USP24, UTP14A, UVRAG, UXT, VAMP2, VAPB, VAT1, VCAM1, VCAN, VGLL3, VIM, VIT, VLDLR, VMA12, VPS36, VPS37D, VWA1, VWA5A, VWF, WASHC2A, WFDC1, WIPI1, WWC3, WWTR1, XAB2, XBP1, XKR8, XPA, XPNPEP1, XXYLT1, XYLT1, YIPF3, ZBED11, ZBED5, ZBTB12, ZBTB16, ZBTB5, ZC3H12B, ZC4H2, ZCCHC24, ZCCHC3, ZDHHC11, ZFP36, ZFP36L1, ZFP36L2, ZFTA, ZMAT1, ZMAT2, ZMAT3, ZNF17, ZNF182, ZNF195, ZNF211, ZNF3, ZNF302, ZNF317, ZNF337, ZNF33A, ZNF33B, ZNF37A, ZNF395, ZNF41, ZNF419, ZNF436, ZNF439, ZNF521, ZNF547, ZNF558, ZNF564, ZNF576, ZNF586, ZNF605, ZNF606, ZNF620, ZNF662, ZNF665, ZNF667, ZNF71, ZNF740, ZNF75A, ZNF774, ZNF777, ZNF81, ZNF823, ZNF836, ZSCAN30, ZSWIM3, ZXDC
